Paper: PMC12288364
Source: Rummagene, which extracts columns of genes from supplementary tables. Genes are given as human symbols even where the study used another organism, and not in the table's order.

Column: 12864_2025_Article_11879.nxml-Table_3-Gene
Genes (12): ABCC3, SPAG9, APOH, CEP112, CACNA1G, MBTD1, AXIN2, WIPI1, LGR6, RGS9, ARSG, RAB11FIP4

Column: 12864_2025_11879_MOESM2_ESM.docx-1-Gene
Genes (22): MAP2K6, CACNA1G, AXIN2, HTR2C, LGR6, ABCC3, RFX5, HS3ST3A1, DUSP1, ARHGAP26, MBTD1, PITPNC1, CEP112, NDUFS6, PSMD12, SPAG9, ADCY5, RGS9, ARHGAP32, IVL, RAB11FIP4, SLC16A6

Column: 12864_2025_11879_MOESM2_ESM.docx-2-Gene
Genes (8): LGR6, CEP112, MBTD1, RAB11FIP4, ABCC3, CACNA1G, WIPI1, RGS9
